Paper: PMC8113327
Gene lists read by software from the paper's tables and supplementary files (Rummagene). Names were converted to human gene symbols, whatever the organism studied; row order is not kept.

Column: 41467_2021_22890_MOESM3_ESM.xlsx-Supplementary_Data_3-Supplementary_Data_3_Statistics_of_Differentially_Expressed_Genes_by_NanoString_nCounter_analysis
Caption: Supplementary data
Genes (288): CEBPB KLRC2 FEZ1 NOS2 XCL2 IGF2R KLRD1 PSEN1 CD1B CD79B IL12RB1 ENG PRKCE THBD MNX1 PRF1 CD47 LILRA1 MIF RUNX1 CFD CD36 CD24 TLR2 NLRC5 CMKLR1 TNFRSF10C CLEC7A CD27 CD53 BMI1 JAM3 MME REPS1 CYFIP2 TARP CD74 CSF2RB KLRF1 MUC1 GTF3C1 NFKB1 ITGB1 HLA-DPB1 MAP2K4 TICAM2 JAK2 MAPK3 CSF1 CFB NOTCH1 CX3CR1 IKBKB POLR1G IL3 ATF2 YTHDF2 ICAM2 TLR4 A2M CCL17 PYCARD ITCH ITGA2B HLA-DRA F2RL1 PLAU INPP5D TLR5 TLR9 CSF2 IL1B LY96 CXCR5 S100B CCRL2 IFNAR2 IL3RA EOMES IL33R TNFRSF18 LCP1 CDH1 FCGR1A MAPKAPK2 MAGEC1 HLA-DRB3 ITGA6 CDH5 IL15RA RORC TNFSF11 CLEC5A FCER1A TNFRSF13B DUSP6 TAPBP IRAK1 GNLY MS4A1 MAP2K2 EGR2 UBC CD9 TFRC CASP10 PDGFC PASD1 CD79A BAX IL6R IL16 CCL13 CEACAM6 IFNL1 ENTPD1 LILRB1 IL36R CSF3R TNFRSF13C TNFSF18 JAK3 SERPING1 TIGIT NCR1 IKBKG LILRA4 MAPK14 IL18RAP CD247 BST1 CD46 PECAM1 GZMB C4B CCL22 MEF2C MST1R COL3A1 CKLF S100A12 IL32 THY1 TNFRSF12A IL7R CX3CL1 NOD2 NCAM1 NFATC1 MARCO PSMD7 CXCR2 CCL3L1 IFITM1 MCAM CTSH RAG1 STAT5B CD244 CTLA4 TNFRSF4 HLA-DMA CCL7 SPINK5 FADD VEGFC TNFRSF10B CD1A CD70 CR2 BCL2 BLNK CD40 SMAD2 C3 TBX21 C6 IRF3 GZMA BIRC5 ETS1 CREB5 LTB TLR10 DOCK9 POU2F2 IL6ST CD276 TAL1 TNFRSF11A SH2B2 TRAF2 MAPK1 IFNGR1 CASP1 HLA-DPA1 IL22RA2 CD81 CARD11 TNFRSF17 IL10 TRAF6 IL12A CXCR1 CDK1 SH2D1B CXCL13 CCL14 C5 CXCL12 HLA-E TNFRSF14 ADA CD58 EPCAM IL2RA SELPLG CCL19 PSMB9 C1QBP LAMP2 CXCL14 TNFSF15 SPP1 TFEB IL1R1 CD59 CD37 GZMH AKT3 TXNIP CD19 CD207 BLK LILRB2 IL15 LAMP3 HLA-DOB S100A8 POU2AF1 ITGA1 DPP4 SIGIRR IRF4 TGFB1 HLA-DMB TP53 KLRK1 ILF3 GPI IL5RA ITGA5 MERTK IKBKE ZNF205 APP TNFSF13 CD63 LILRA5 PDGFRB IL17RB TLR3 IRF7 IFITM2 LRP1 CCR7 CYLD IL18R1 COLEC12 IFNG TPSAB1 FOS NT5E CXCL16 FOXP3 PRG2 ANXA1 MEFV CD1C ATM FYN MAP4K2 PSEN2 ELK1 FN1 CEACAM1 LRRN3 CFI
